Paper: PMC11076594
Gene lists read by software from the paper's tables and supplementary files (Rummagene). Names were converted to human gene symbols, whatever the organism studied; row order is not kept.

Column: 41467_2024_47850_MOESM1_ESM.pdf-6-Protein
Genes (7): GAPDH, SLC8A3, RYR2, CACNA1C, SLC8A1, KCND2, SLC8A2
